Paper: PMC10196240
Gene lists read by software from the paper's tables and supplementary files (Rummagene). Names were converted to human gene symbols, whatever the organism studied; row order is not kept.

Column: fendo-14-1135181.nxml--Genes_related_to_cuproptosis
Caption: the development and progression of OP. These factors may link OP to cuproptosis ( **Table 1**)  The direct or indirect link between cuproptosis-related genes and OPPDHA1PDHBGLSLIASDLATFDX1CDKN2ADLDMTF1LIPT1
Genes (10): CDKN2A DLAT DLD FDX1 GLS LIAS LIPT1 MTF1 PDHA1 PDHB
